Paper: PMC11155190
Source: Rummagene, which extracts columns of genes from supplementary tables. Genes are given as human symbols even where the study used another organism, and not in the table's order.

Column: 13059_2024_3218_MOESM3_ESM.xlsx-length-TF
Genes (5): CEBPA CTCF FOXA1 HNF4A ONECUT1
